Paper: PMC11685993
Source: Rummagene, which extracts columns of genes from supplementary tables. Genes are given as human symbols even where the study used another organism, and not in the table's order.

Column: 41467_2024_55146_MOESM3_ESM.csv--gene
Genes (559): A1BG, A2M, AADAC, AASS, ABAT, ABCB4, ABCC2, ABHD2, ABL1, ABL2, ACAT1, ACSL1, ACSM2A, ACSM2B, ACTB, ACTG1, ACTN1, ACTR3, ADAMTS2, ADAMTS9, ADD1, ADH1A, ADH1B, ADH6, ADIRF, AEBP1, AFM, AGMO, AGT, AGXT, AHSG, AIG1, AKAP13, AKR1C1, AKR1C4, AKR7A3, ALAS1, ALB, ALDH1A1, ALDH1L1, ALDH2, ALDOB, AMBP, AMDHD1, ANGPTL3, ANKRD12, ANO1, ANPEP, ANXA11, ANXA2, ANXA4, ANXA5, AOX1, APOA1, APOA2, APOB, APOC1, APOC2, APOC3, APOC4, APOE, APOH, AQP9, ARGLU1, ARHGDIA, ARID4B, ARID5B, ARPC2, ASGR1, ASGR2, ASS1, ATP2B4, ATRX, AZGP1, BHMT, BHMT2, BIRC3, BPTF, BRD4, C1QTNF1, C3, C4BPA, C4BPB, C5, C6, C7, C8A, C8B, C8G, CA2, CALD1, CALM1, CAPN2, CAPNS1, CAPZB, CCDC80, CCND3, CCNI, CD44, CD63, CD74, CDC42, CDC42SE2, CDK17, CDO1, CELF2, CFHR2, CFHR3, CHRNA4, CIRBP, CLIC4, CLU, CMBL, CNOT6L, COL18A1, COL1A2, COL3A1, COL4A1, COL4A2, COL5A1, COL5A2, COL6A2, COL6A3, COX7A1, CP, CPB2, CPVL, CREM, CRISPLD2, CSDE1, CST3, CTSC, CYP27A1, CYP2A6, CYP2C8, CYP2C9, CYP3A4, CYP3A5, CYP4A22, CYP4F3, CYP4V2, DAB2, DCN, DCXR, DDX21, DDX5, DDX6, DHCR24, DHRS3, DHTKD1, DPP4, DPYS, DSTN, DUSP1, DYNC1I2, DYNLL1, ECHDC3, ECHS1, EEF1A1, EEF2, EGFR, EHHADH, EIF1, EIF3G, ELF1, EMP1, ENG, EPAS1, EPHA3, EPHX1, EPHX2, ETFB, ETS1, F10, F12, F13B, F2, F5, FABP1, FADS2, FAU, FBN1, FBP1, FGA, FGB, FGG, FGGY, FGL1, FHL2, FMO3, FMO5, FOXO3, FTH1, FUOM, FUS, FYB1, G6PC1, GADD45G, GAPDH, GATM, GC, GEM, GGCX, GLYAT, GLYCTK, GNAI2, GNAS, GNB1, GOT1, GPNMB, GPT, GPT2, GRAMD4, GRHPR, GSN, GSTA1, GSTA2, GSTK1, H3-3B, H6PD, HABP2, HAO1, HCLS1, HGD, HGFAC, HLA-DRB5, HLF, HMGCS2, HNF4A, HNRNPDL, HNRNPU, HP1BP3, HPN, HPX, HRG, HSD17B13, HSD17B2, HSD17B6, HSP90AB1, HSPB1, HSPG2, HYAL1, ICAM1, IFITM2, IGFBP1, IGFBP7, IL1R1, IL7R, INSIG1, IPO7, IQGAP1, IRS1, IRS2, ITGA9, ITGAV, ITIH1, ITIH2, ITIH3, ITPKC, JMJD1C, KHDRBS1, KHK, KIF5B, KLF6, KLRB1, KMT2E, KNG1, LAMA2, LAMA4, LAMB2, LAPTM5, LCP1, LCP2, LEPR, LGALS1, LHFPL6, LIMS1, LIPC, LITAF, LMCD1, LMNA, LPIN2, LRRC32, LRRFIP1, LTBP4, MACF1, MAOA, MAP3K20, MAPK1IP1L, MAPKAPK2, MASP2, MAT1A, MBNL1, MET, MFGE8, MLXIPL, MORF4L1, MPZL1, MSMO1, MSN, MST1, MT2A, MTARC2, MTHFD1, MTTP, MVP, MYH10, MYH9, MYL6, MYLK, MYO1B, MYO9B, NAP1L1, NDRG1, NDUFC2, NEDD9, NFE2L2, NFIA, NFIB, NFKB1, NFKBIA, NIPBL, NOP53, NPC1L1, NPM1, NRP1, NUCLEOLIN, OAF, OAZ1, OSGIN1, OTC, P4HB, PABPC1, PACS1, PAH, PALLD, PAM, PANK1, PARVA, PC, PCK1, PCSK6, PDLIM3, PECAM1, PECR, PEMT, PEPD, PFDN5, PFN1, PGLYRP2, PHC2, PHYH, PLG, PLSCR1, PLXDC2, PLXND1, PON1, PON3, POR, PPARGC1A, PPP1CB, PPP1R12B, PPP1R14A, PPP1R1A, PPP2R1B, PRDX4, PRDX6, PROC, PRODH2, PROX1, PTGR1, PTMA, PTPN12, RAB17, RAB31, RAC1, RACK1, RARRES2, RBM8A, RBMS1, RBP5, RGN, RHOA, RIDA, RNF145, ROCK1, ROCK2, RPL10, RPL10A, RPL11, RPL12, RPL13, RPL13A, RPL14, RPL17, RPL18, RPL18A, RPL19, RPL21, RPL23A, RPL24, RPL26, RPL27, RPL27A, RPL28, RPL29, RPL3, RPL30, RPL31, RPL32, RPL34, RPL35, RPL35A, RPL36, RPL36A, RPL37, RPL37A, RPL39, RPL4, RPL41, RPL5, RPL6, RPL7, RPL8, RPL9, RPLP1, RPLP2, RPS10, RPS11, RPS12, RPS13, RPS14, RPS15, RPS15A, RPS16, RPS19, RPS2, RPS21, RPS23, RPS24, RPS27, RPS27A, RPS28, RPS29, RPS3, RPS3A, RPS4X, RPS5, RPS6, RPS7, RPS8, RPSA, RUNX1, S100A10, S100A6, SAMHD1, SAR1B, SASH1, SCCPDH, SCP2, SDC1, SDC2, SDCBP, SDS, SEC14L1, SEL1L3, SELENBP1, SELENOM, SELENOP, SELENOW, SERPINA7, SERPINC1, SERPIND1, SERPING1, SH3BGRL3, SKIL, SLC10A1, SLC22A1, SLC22A7, SLC25A15, SLC25A18, SLC27A2, SLC27A5, SLC2A2, SLC38A4, SLC43A1, SLC51A, SLC6A1, SLCO1B1, SMIM14, SNRPB, SON, SORL1, SPARC, SPP1, SPP2, SPSB1, SRGN, SSR4, ST6GAL1, STAB1, STK17B, SULT2A1, TACC1, TCEAL4, TCF4, TF, TFPI, TFR2, TGFBR2, THBS1, THBS2, TIMP1, TIMP3, TM4SF1, TM4SF4, TM7SF2, TM9SF2, TMBIM6, TMEM165, TMEM176B, TMPRSS6, TMSB10, TMSB4X, TMT1B, TNFRSF1B, TNS1, TPM1, TPM2, TPM3, TPM4, TPT1, TST, TTC38, TTC39C, TTR, TUBA1C, TYROBP, UACA, UBA52, UGCG, UGP2, UGT2B4, UGT2B7, UPB1, UQCRQ, VAPA, VCAN, VCL, VIM, VMP1, WIPF1, WSB1, WTAP, WWTR1, YWHAB, YWHAZ, ZC3H13, ZEB2

Column: 41467_2024_55146_MOESM6_ESM.xlsx-Figure_S5b-Figure_S5b
Genes (21): ACTR3, ANXA1, CALM1, CCND3, CIB1, DUSP1, DYNLL1, FLNA, HSP90AB1, HSPA8, ID2, KMT2E, PSMA7, PSMB9, PTPRC, RHOA, SRSF5, SUN2, TUBA1B, UBB, ZFP36L2
